Source: Rummagene, which extracts columns of genes from supplementary tables. Genes are given as human symbols even where the study used another organism, and not in the table's order.

Genes (30): ADIPOQ AIMP1 ATF3 C1QA C1QB C1QC C2 CCL18 CCR3 CD8B CHI3L1 CXCL9 CXCR2 CXCR6 ERAP2 FABP3 FN1 IFI27 IFI6 IFNG IL31RA LAIR2 MARCO NR4A2 RORC RUNX1 SMAD3 TIMD4 TPSAB1 VIPR1
Column: art0062-0896.nxml--Symbol
Caption: the differentially expressed genes associated with immune function and inflammation are listed in Table **2**  Genes differentially expressed in synovial fluid mononuclear cells of patients with extended-to-be oligoarticular juvenile idiopathic arthritis compared with those with persistent disease at 1 year after diagnosisIFI27MARCOIL31RATIMD4IFI6SCL31A2CD8B1CXCR6VIPR1LAIR2IL8RBCCR3CCL18CXCL9IFNGSCYE1C1QCC1QBC1QAC2NR4A2ATF3RUNX1RORCFABP3ERAP2SMAD3CHI3L1FN1ADIPOQTPSAB1

Paper: PMC2860766
